Paper: PMC5940770 (part 7 of 49)
Gene lists read by software from the paper's tables and supplementary files (Rummagene). Names were converted to human gene symbols, whatever the organism studied; row order is not kept.

Column: 41598_2018_25357_MOESM4_ESM.xlsx-Pathway_database-Unnamed_14
Caption: we queried the induced DE genes in the MSigDB database32. Nine of the top 1**5**  Supplementary table 5
Genes (1544): CA9 CALM3 SDHAF3 UROD CD3G SRPK2 GBA3 ACD IL12A PABPC4 IDS DPYS GZMB KLKB1 PPP2CA RIT1 PRF1 DDX56 NOP58 CYP11B2 CHRND HLA-DRB5 ADAP1 MED30 ARRB1 YWHAH AURKA C4B KCNG2 KARS1 UGT1A6 ACVR2B KHSRP SGCB BMP1 AP1S1 INCENP SLC39A2 TLN1 COL1A1 ATP5F1B ANG ECE2 SCNN1B GPAT4 IL3RA NODAL AP2A1 NUMA1 RFC2 PRC1 F2RL2 CCL22 ATP6V0C UBE2I IL2 PGM5 UGT2B10 GRIN2C ADRA2B CSTF1 ESR2 GZMA GBP6 ADCYAP1 SLC22A8 MYO9B NDUFS7 SERPINB3 GNG4 AQP3 ATP1B2 IL10RB MAP3K14 DOLPP1 MGAT4C MYO1C EIF5A2 EIF3C CCL5 FGFBP1 CTF1 UQCRC1 GLI3 ARHGAP1 ITLN1 APOBEC3G ATP5IF1 ALOX12 ATP6V1D ZNF281 DGKE IFNAR1 ALDH7A1 BMP4 PCMT1 CAMK2B BCL3 GP1BA TREH MAP3K3 FTH1 IQCB1 NUP85 AP2S1 ACOT2 ATP6V1C2 ALDH3A1 POLD1 CCL21 ATP5MC1 CCDC88A PDPK1 BCL2 VPS9D1 TAX1BP3 MAPK8IP3 SMOX ICOSLG WNT1 ABCF1 ITGB3 GALNT1 BTK AKT3 POLD4 S100A11 IL6 POLR2G OPCML LAX1 MLYCD BMP2 CYP1B1 CLGN ZFYVE16 TGM1 FOXL2 BRD7 PSMA3 ARFIP1 TTF2 NAT1 ARAP1 DDX39A KPTN MMP2 CHAT FLT1 MCM6 TAS2R7 NFRKB ARHGAP4 TRPC4AP PANX1 ENPP7 COX5B CIDEA ECSIT RAB27A HLA-DMB FNTB TNNI3 BRCA1 NDUFS2 LCMT1 COL1A2 APP POLI ERCC8 FTO HPGD MYO1A COL16A1 CYP3A4 CYP3A7 ADSL GNAQ IKBKG CDK7 MTMR2 CCND3 NFKBIL1 GABRA1 AVPR2 TIMM10B ALDH3A2 RALBP1 H2BC3 MYO5A CASP9 IL21 DIDO1 UNC119 ADCY8 CHST1 CCNB3 CDC7 ANGPTL3 POLR3K CLDN2 GOPC PPARD ATP1B1 TRIAP1 BDKRB1 ADIPOR2 KCNS1 GABRR1 IL9 TFAP4 SLC9A1 ECHS1 UROS CCM2 CD36 SNX17 IL12RB2 STAT5A USP29 FOXO4 CHRNA4 IMPG2 GNG13 IGF2R PTGDS ASMTL BCAR1 B4GALT4 ARHGEF10L CBLC AP2B1 CXCL8 EGR2 ATF5 ANAPC4 MTTP PTGER4 ARPC3 ALDH6A1 MTOR CACNA1E SMURF1 NEB ADORA1 TLE5 ACSL3 ADH7 AP3B2 RAD52 VARS1 AMIGO1 CD79A CACNA2D4 KAT7 SAV1 ATP6V1C1 PLA2G10 SULT2B1 SYN3 PI4K2A CACNB4 ANAPC13 F13A1 LIPC RAE1 DPYSL5 FADS2 MYH6 MIS12 ATP6V1B1 PDPN TESK1 TFDP1 KRAS MAP2K1 AXIN2 POLR2L MAS1 ADRB1 MCM10 PLA2G4D GRB2 GLUD2 BMP6 EGF CD86 FADS1 PSMD14 EPAS1 SRCAP ABCC6 PGRMC2 PLXNA3 SMC1A KRT19 DPM2 TNNT2 CDKN1A AIF1 TUBD1 API5 BPTF BNIPL UGGT2 PFKFB3 GSTO1 KCNAB3 DDX20 RAPSN ST3GAL1 ANGPTL4 GDA SEC11C DEK MYH7 PKHD1 SHBG DHCR7 ERCC4 TAF9 EIF4G2 CTDSP2 CCKAR SLC17A1 CHUK FGF12 PEX14 CACNA2D2 XPO6 SUOX BCOR NUP62 CDK2 SLC16A1 SAR1B RAD50 TNFRSF1A ATP1A3 COPB1 B3GALT6 FGD5 ABCB5 URI1 FGF16 HYAL4 ATP6V1H IPO5 COQ7 POLQ CPT1B GH1 DDOST CLCN5 LYN NRCAM DHX38 MCM7 PDPR FAH FAR2 GTF2B ZFYVE1 THRAP3 HNRNPM SPACA3 SHC1 DDX25 RGS11 KPNA3 SLA2 PRKACG TANK CADM3 ATP6V0D2 STK11 PYDC1 POLR2E NEIL2 GPX4 HARS1 C8A PDSS1 IL3 CAMK2A TSPYL2 PLCB2 SH3GL2 TNFSF11 NOS1 ENG GTF2H2 FGF6 PGR CYP46A1 MDFIC EIF2B1 MGAT4B HS3ST5 ARPC1A H3-3B ACSL5 MAFB KAT6B ANP32A PTCH1 ABCG2 PRL STX12 EPHB6 PHKB AVPR1B PIGL PLK1 CCNA2 INHBB CDC42BPA BAAT ATP7B SOCS5 CACNA1S F8 SNX6 GRIN2D DLL1 CD300C MAPK12 POLR2K HCLS1 PYGB CDH2 CCL3 KLK8 PDE7A EXOSC4 ALS2CL CLDN22 FZD1 CDKN3 MAP3K12 PTPRC BUB1B LSM11 SMAD3 ABCC1 APOE OTUD5 RARA PRKAR2B SERPINC1 H2AX RPP40 NMUR2 CA6 CDKN2B SRSF9 ITGA2B DDO PFKP AOAH FGF18 MRPS10 RPA1 HDAC5 AKT2 CDK1 EGLN1 SUZ12 CYP27B1 GRM5 GJA5 THY1 FSTL1 SPTBN4 SLC26A2 NPHS1 MED1 NMUR1 CDC42 RPA2 CYP7B1 CDC20 ADAMTS4 MSH2 E2F3 ERAP1 MAP2K6 TUBA3C NUP155 DDX23 TLR8 ERC1 COL11A1 SLC26A4 SSTR1 FAT1 ACTN1 F7 MDFI FEN1 PSEN1 S100A12 EIF3H LEP NUP214 GPS2 GNB2 C2 EDEM1 ARIH2 NUP37 MAPK8 PHOSPHO1 FXYD1 CACNA1B KNTC1 ARHGEF12 ACVR1 GNG12 HEXIM1 AGXT2 RFC5 ZAP70 ALG8 GPC3 CD7 ACTN2 COPS5 SEL1L PLA2G3 KIF4A ARF6 PDE6B GALNT4 TRAF6 EXT1 RPL18 EPC1 IP6K3 PLA2G4F F13B NME2 FAP GRAP2 NCK1 TSFM SLC34A3 CASP10 CDK6 KRT31 EIF1B EDF1 HELLS CCL2 RGN CA5B B3GNT7 CYP2C9 MYO3A CSGALNACT1 MYL6 SMARCA5 PPIG MMP16 PEX3 CEP290 ALG6 MRPS18C PPCS PPP2R1A SLC35A1 WRN CDC14B SLC17A2 ATG4A TJP2 NLRP2 CALML3 CIDEB CCND1 ERGIC1 CFHR1 PNP GRM4 EFNA3 NF2 HDAC4 PIGC DECR1 PXMP4 EHHADH ATP4B MCM3 CDKN2D TRAF3 ACVR1B SC5D PSMA7 ETNK1 CDK5R1 ORC1 HNF4G CMPK1 PSMA2 ELOB E2F1 SLC20A1 ENPP3 NOD2 RNASE6 PRG3 DST PFKM CDK8 MED17 NEU1 ITGB2 MYH14 DCP1A ANXA1 EIF4A1 AP3M1 NPY SYT1 ELL SOCS1 DPM3 FOXF2 BCKDK CDC23 TMSB4Y CAD CAPN6 NUP50 IGFBP1 PRKDC SHC3 GCLM CHKA COL17A1 NEFH MTHFD1L ST6GALNAC6 CYFIP1 OR10AD1 GLB1 LIPE DUSP16 MAP2K2 ATP2B3 UPF1 FCRL2 CXCR3 SNAP23 SDHD IRAG2 MMP14 NUP205 ARID1A STX6 AMFR PPP1R8 APOBEC3F EGR1 ATP6V1E1 CTNNB1 NIN CUL3 SPRED1 ATG4D VIM MAPK13 PIGF GTF2I BCL2L10 ADORA3 IL27 MAP3K11 TAS1R2 POMC MARK2 GNGT1 CDHR2 ARHGEF4 PPP2R2C SLC4A1 RPL10 CASP7 ATP5PO EIF2B4 PCBP4 TAB1 DLG1 GRAP BRDT IL12B CIT GTF2H1 EP300 BCCIP LAMB1 RASA1 ATP5MF ATP6V1A AKAP7 SELPLG APEX1 POLD2 LSM6 TNPO1 SPCS1 CERK EBI3 SLC5A7 NOS2 PAK1 CAV1 SCP2 SKI LARGE1 PTBP1 EXOSC2 MLST8 NOS3 TGFB2 AQP5 HIF1A DHX9 ADPRH RAD9A GBP2 EFTUD2 GAB1 KIF2C RB1 PLA2G2F CSNK1G1 EIF4E IFNA4 PIGA TRAF2 CERS1 PDE5A IL18BP IL18 GNAL TUBB1 NUP107 PSMA4 BIRC5 MTMR3 TIMM17A SLC16A4 CBLB MGST1 DHX8 GTF2F2 CDC26 ADRA1D ALDOA GRK2 AGT PDK4 AKAP8L CD40LG ACACA NCBP2 CDC27 MDK CD24 ATP6AP2 DEDD CEL CDH1 F2 ALOX15 ARAP3 SLC1A6 NNMT UBE2L6 NCBP1 TBX3 AKTIP CSNK2A2 ATRX FBXO11 CHRM4 MAP3K13 ADORA2B HPSE CREB3L1 SOS1 ARHGEF6 SGMS1 ADCY9 FTCD EIF4G3 ACOT4 CTSK RAB35 HIBCH ASAH1 MAPKAPK2 GPI SLC33A1 IL20 ASRGL1 DFFA GRIN2B GCGR MYC FGF7 MUC5AC ERCC6 ATP5F1A CHST12 CHEK2 NECTIN3 UGT1A4 HGS P4HB KPNB1 GSTM5 CHRNE ARR3 B4GALT7 RAB26 S100B COX18 MICAL1 HLA-DOA CD8A APCS SLC39A6 INHA PPP2R5C POLR1G CACNA1F ATF4 BUD31 IL5 FGF9 MAPK3 GNG8 CRKL PLA2G4A TBX5 ITPR3 WASL SUMO1 IPO9 C5AR1 ABCG1 RBBP4 RAD51 EPS15 TRA PLCG1 FAS GRM1 HRAS HS3ST1 CNOT8 JUN PSMB10 AMHR2 CASP8 CD40 PSIP1 PFDN5 DUSP7 RETSAT CLCNKB HLA-C MRPS7 FDXR TOPORS CD80 LCLAT1 CTBP2 FCN2 ANAPC1 MED24 CD48 PITX2 AGRP UMPS ABCC2 EXOSC6 ACOX3 IL1A TRHDE GTF2H4 EIF2B5 ARIH1 MAOB TSC1 DHX58 ELOVL6 ADGRE1 APOA2 AIMP1 ABCG4 DNALI1 RAC1 CENPA BCL10 UBE2M DCK ASPA PCDHB4 BRS3 OTX2 SUV39H1 EIF4A3 KPNA1 CAMK2D NFKB1 GTF2H3 APOA5 AKAP5 ST8SIA1 HK1 ERCC5 CACNA1C MAPK14 FGB ALDH3B2 NFKBIB GLS DPP4 PRKCB SAC3D1 GC ATP5PF CLN5 POLR2H SOD1 SPR CDIPT HDAC1 SEMA7A NAE1 PCNA RASGRP1 HCRTR2 AVEN ST8SIA3 KCNV1 PACSIN3 CPNE1 XBP1 HIPK2 IL4 GALNT15 FOS ARHGEF17 TAS1R3 STAT4 MAP2K4 KCNE2 CNTRL SORBS3 IFNA13 NBN TMPRSS11D SCNN1D ATP5F1D CHST15 ASAP1 HNRNPA2B1 CYCS TGFB1 SQSTM1 SLC35B4 COG2 HDAC3 B3GNT5 FGF4 YBX3 COL5A2 GCK GLA RXRA NSMAF PSMB6 CREB1 ALDH2 CYP3A5 PIK3R2 PAPOLA CDC25A SPHK1 CD81 ANGPTL1 COL5A1 GHRL ADRA1A RAD51B VEGFD PPM1A SLC43A1 PIK3CA CDKN2C TAS1R1 NUP153 IL22RA2 ING2 GFAP IKBKB STEAP2 BLNK PMAIP1 PER3 PRKAR1A ELK1 DTX1 WASF1 DBNL HNRNPA1 ARF1 SASS6 GIPC1 MAFA CHEK1 AIFM1 TIMELESS SRI PI3 DDX21 BIRC3 GET3 DRD1 DNAJC6 PTPRN2 MAD2L1 SRGN FOXO3 PDK2 UAP1 NFATC1 ADAM12 CLEC2B AMH CRY1 GNAI2 IRAK1 EGLN2 AOX1 COPG2 H2AZ1 CNTF GDNF ARHGAP17 GDF10 REN DHRS3 PRDX6 DNAI2 CXCR2 NLRP3 CLDN19 EPGN SIRT5 CYP26C1 IL7 BLOC1S1 SNF8 DMP1 RUNX1 CD74 ASB13 SLIT2 CDC42EP5 SAA1 DEFB103B SFN ANK1 ADCY7 SEC22C MPP1 CRHR1 POLE GMIP LDLRAP1 SLC17A7 TRPS1 CTCF NSD3 GAPDH SNAI1 CKAP5 FBXO4 MYH11 ENPEP ANKRD1 SLC6A9 AP3S2 FGF3 KCNE1 CLDN1 INSR CHRNA5 CAMK2G RPS6KB1 LBR ISOC2 SLC16A3 GNG5 CLDN10 MAPK1 ALDOB SLC30A5 RHOT2 SLC8A2 GPX1 F9 AMPD3 SPCS2 CDT1 GABARAPL2 PDS5B SLC25A13 PIK3R1 SIRT4 USH2A EIF5A CYP2E1 ABCC3 INPPL1 APH1A DTX2 GRPEL1 NOD1 ST3GAL2 MED13 STAT1 ALX1 NOX4 DDX54 RTP4 AGXT ABCC4 BACE2 LIMA1 HK3 CHST7 ASNS SPRR2G AMBP MMS19 MAG GLMN DZIP3 ASS1 INS GNB1 IGF1 PDGFA CDC16 CACNA1D CX3CL1 TAOK2 COL4A2 TPRA1 ARHGDIA ANLN CHODL LDLR HLA-F RPTOR FGF10 SELENOS IDH3B CRIPTO NF1 DUT CUL1 CDH13 TFPI H2BC1 GNAS VCL PARS2 CPSF2 NDUFS3 BEST1 TPH2 IFIT1 SMNDC1 HDAC10 CDKN1B POLR3D F10 CHSY3 PPP2R5B DEFB107B AGTR2 POLG HIF3A OAT FYN NPFF PSMA5 NUDT21 ADAM23 B3GALT4 PHF5A DTX3L CTNS PSMA8 LCK ABCE1 MAP7 DNAJB9 IMPA1 DDX6 ABCB1 MED4 FGF17 BET1L CTDNEP1 MANEA NR0B2 F2R CAMK4 FAM3D BRAF GGT7 SNW1 TPM4 TNFAIP3 PXN GLRA2 SLC6A3 CACNB2 GCH1 NT5E ABRA AVPR1A IL2RG CYTH4 BTG2 GHSR CALML5 YJU2B ATF3 FURIN APPBP2 ARG1 CPD PCDHB13 PLCD1 FGD4 IDH3G HSD3B2 POLR3H BCR ATF6 ARF3 INHBA KCNMB3 PPM1G PDIA3 NDUFS1 PDE11A SLC46A1 SNTG2 MYOM1 SPRR2F OSM HYAL1 AHSG GSTA5 OCA2 RBPJ KCNMB4 COL4A4 AP1G1 SLC2A4 SLC38A3 P2RY14 PLCB1 GNG10 ARHGEF3 PIK3R4 ASF1A POLR2C TRIM23 TNP1 NFATC4 HVCN1 DDX39B ATG4B KNG1 POP4 FARSA HSPA1B EIF3D ABCC5 BNIP3 BMP8A PIK3C2A IL7R GYS2 MSH5 CCNE2 ACHE GSK3B HAX1 MYL2 MACROH2A2 ATM SLC18A3 TGM3 CALCA GAL3ST1 TPD52L1 ADM2 ARHGAP35 AGA BCAM COPZ1 HADHB CDC6 SLC15A2 DUOX1 BBOX1 PFN1 SCG2 SLC1A5 PDCD4 SNAP25 APOA1 IFNL1 TCN2 ARID1B CMA1 ARPC5 ADRB3 SCN4A CSK CARD14 DCX PIK3CG PPP2R5E H2AC6 FGF8 CREBBP APBB1IP CFLAR CNTN2 EXOSC9 GALK1 DNMT3B HDAC7 IRS1 COX8A LCAT CHMP1A CYP1A2 NFKBIA LIPG GJB6 CDC25C HSD17B12 ARHGAP29 SMURF2 CDKN2A IFNA5 PDE7B ZFP36 CAP2 ANAPC5 SURF1 UPK1B NAP1L3 COL3A1 CALY MFNG APC AIF1L DMBT1 SRC MNAT1 AP3D1 CHRNA7 AQP4 ZMPSTE24 CALM1 FGF5 FBXO6 FZD2 HBEGF ABCB6 AMD1 ALG9 PLG F12 SCARF1 KDSR PRKAR2A AGO1 FBLN5 PICK1 FCER1G CRTAM HUWE1 SNAPC3 ATP5MC3 CASP3 GNB5 CHST3 HLA-DRB1 CDH12 SIT1 CDH4 CXCR4 HSP90AA1 GOLGA4 DLD AP3B1 HPRT1 PIGM CLASP2 FIGNL1 PIGU CENPH GNG2 PSMA6 GTF2A2 SLC9A7 CCT6B GLI2 KLC1 PLCE1 CCNB1 MGLL ARHGEF2 BMAL1 EIF2AK3 KITLG MRPS15 LRCH4 CD44 PAX6 CALCOCO1 MSH6 APOC2 SYNRG TNK2 DSN1 CPSF6 LATS1 OPA1 PMM1 GLCE CYP24A1 HLA-DQA2 MYH10 HLA-DMA HLA-DRB3 CEP41 SNRNP40 GINS4 NPM2 PRKCQ SVOP MAPK11 AOC2 POLR3E KCNB2 XRCC5 EGFR KDM4A NTRK1 HLA-DQA1 CDK5RAP2 E2F2 MYH9 ELANE ADM BOLL RP1 SLC1A3 PCCA USH1C INO80 ADIG CHRNA2 CACNB3 SYNE1 TERF1 TARBP2 HSD17B3 HLA-DOB POLR1B AOC3 FASTKD4 NRAS NUP133 TP63 RAPGEF5 DCP1B ACTR1A AMY2B AIFM3 PRDX2 PRKACB CDK4 HSD17B4 PCSK9 CD28 PDIA6 ACTL6A COX4I1 ADRB2 RPP38 CCNA1 PRPS1 CCL1 FANCG NFE2L1 ALK LMNB2 HS3ST2 MRE11 EREG MTMR7 PRKAG1 MTHFS NPAS2 NPPB CA7 KCNH1 CLCA4 NFAM1 HLA-A IRAK2 DGAT1 PTGES3 PIGQ FEZ1 POLB

Column: 41598_2018_25357_MOESM4_ESM.xlsx-Pathway_database-Unnamed_15
Caption: we queried the induced DE genes in the MSigDB database32. Nine of the top 1**5**  Supplementary table 5
Genes (1513): SMURF2 NUP160 CACNB4 CYP2F1 GDA MDM4 NSRP1 CEBPG KIF3B NBN PIGV OGT NTRK1 IKZF3 IFNA6 SLC11A2 MAGOH FUT1 SCNN1D MAPK3 ATP1A1 APOA4 CHST7 FEZ2 BNIP3 POLR3K LDLRAP1 LPCAT1 CACNA1S CHRNA6 S1PR4 CEP57 MTMR3 CALML5 EPC1 CCL3L1 SLC25A12 SEMA3B BAK1 RGS3 CUL1 HLA-G HLA-DOB POLD1 IL3RA HTATIP2 CHEK2 PTPRC GEMIN2 GRAP2 ISG15 EIF2S1 ARHGAP27 BMP2 PIKFYVE HSD3B7 RLBP1 GAPDHS ATF5 GTF2H2 FADS1 CHRNA7 ST8SIA6 SMARCD3 MCM7 DST DVL1 HIF1A CCL8 HLA-DRB1 PDIA5 GATA4 CEP41 PCDHB5 IL7 CDK4 ALG8 ASAP2 CDC25B CREBBP GHSR STON1 ANAPC2 CAD MAPK12 CHFR BCR NFKBIB GLMN SPACA3 DDX56 NFATC2 INHA MUC16 SLC8A3 PPP2R5D BAIAP3 LCK GNAI3 IL27 CACNA2D3 JUN IFNA14 NCOR1 QRFP BACE2 PICK1 AQP4 CD276 GTF2B FGF18 MSH3 APOM NCBP1 BATF3 COL17A1 EGFR CASP14 CALML6 DGUOK IDO1 RIPK2 FOXK2 PTPN12 HARS2 POLR2F HDGF GTF2H4 AMFR AGTR1 NRGN NUP133 PARD6A MCM2 CCND1 ORAI1 GNG13 CCNA2 APC2 TAS2R14 KCNH2 MNX1 EGF PARD3 SLC3A1 CAPRIN2 CYP26A1 MAP1S IDUA RAC1 FCGR3A CAMKK2 F2R GNPDA1 IRAK2 CPE SMUG1 MTHFD2 RGS12 ATP5F1E FGFR1 PFKFB4 SLIT2 DGKG TCAP UPK2 GNG5 NOTCH1 RASA1 APOBEC3G SOAT1 SCN5A BPNT1 ATG4B RPS14 ANAPC10 SMAD2 STS FIS1 SLC34A1 CTCF PDK2 APOC2 CDK2 PLCE1 PSEN1 CYLD CREG1 EIF2AK4 PYGM GPC4 ACTR1B CXCL8 GNG10 TGFBR1 BIRC3 UROD FXN OPRK1 CDC26 APOA5 CHIT1 ITGA5 AIMP1 MARS2 RBX1 FECH ALDH8A1 CCDC88A XRCC4 GSTT1 DERL1 ALDH3A2 TRAF5 WNT1 VWF GOT1 EXT1 CETP NUDT5 GSK3B CAMP PHGDH PRKAR1A XPNPEP1 ANXA9 FADD GLB1 ADIPOR1 ARHGEF4 COL5A2 HYAL2 RHOB B3GALT5 USP5 DOLK IL12RB1 IL12A FGA NEIL3 SIRT6 GRM6 ACVRL1 CAND2 MAPKAPK2 VEGFA ABCC5 MASP1 PSMB2 AIFM2 DDX24 CA6 NUP155 HELLS MYH7 SMS SYT1 BDKRB1 ACOT7 PAK1 BCS1L CCNA1 UNC13B H3-3A MME TECR GAB2 PLTP IL3 SPRR2G CHST2 KCNC1 GZMB ATF4 XIAP CRNKL1 SMARCB1 CHAF1A SNAI2 RFC1 PPP2R2D EIF2A AP3D1 PIK3CA DCP1B MGAM AFF2 TRAF6 GRIN2D TBP CDH1 CLASP1 CLCN1 BRD8 STK3 EIF2B5 PRKACB PSMB7 DLL4 ATR NPC1 HDAC1 ANKRD7 AMIGO1 CD55 PFDN6 GTF2E1 CEP250 NAPA BMP4 AVEN CLDN11 CAPG TSHB SARS2 SCNN1G KLHDC3 IGFBP3 MYD88 TGIF1 MDFIC GLI2 CD81 DEFB108B CDC27 SLC17A5 HCLS1 STAM ABCC3 ADORA2A CHRNA3 DAD1 CYP4F11 MEF2D CAPN1 EP300 ADGRB1 LDB1 BCL10 TNFAIP3 ADCY9 SLC39A3 PPP2R5C DCSTAMP JAK2 ATP5F1C UQCRC2 POLQ IL18 CSTA USHBP1 PDE7B SLC6A5 DDB1 UCP3 MTMR7 MRPS21 ANOS1 FOXP3 AP2A2 ALDH9A1 AP2S1 MNAT1 ARPC1B MED4 MCFD2 ARSG GSK3A ALOX15B TNNT2 ST3GAL2 SLA2 FOS CHRNB1 COX7A1 ANAPC5 CCNB2 SHH BCL6 NUP54 MGST2 ADAM22 ADAMTS4 BRCA1 PDPK1 HEBP1 E2F3 CLCF1 VLDLR IFIT2 PDP1 IGF1R CHKB MAPK1 CER1 NCK2 SCG5 ERC2 KAT6A HLA-DOA STRADA CACNA1E PPOX C3 ANKH PHPT1 DMGDH AOC3 IRF4 BTRC CD28 ARHGEF3 COL4A2 IFI6 DIRAS3 SMC3 PLA2G3 CLDN2 ERCC5 COX18 CAMK2D SLC27A2 AURKA PGD CD40LG SLC25A15 EXOSC5 GMNN PIF1 NUP188 ZAP70 ACOT4 RACGAP1 PYCR1 PGLYRP1 GJA8 CCND2 FXYD3 UGT1A7 FBXO6 MAP4K2 ARCN1 EFEMP2 POLR2I PTGFR H2AZ1 IFNL1 TGFB1 DGAT2 NOTCH2 ARHGEF10L ALDH3A1 ORC2 FASLG CNTN4 APOF PSMA5 EDNRA SERPINE1 ASRGL1 SDHAF3 NEU2 AKT3 NAGK PSTPIP1 SQSTM1 ABCC8 MYBPC1 TRAF2 MAPRE1 PCNA AKAP3 SRSF1 GJB7 MAPK11 ACSL6 ARF1 SET STEAP2 EXOSC7 LBP TNFSF14 CYP3A5 OR10AG1 SPCS2 NOSIP FGF19 CRHR1 CCR5 HLA-DMA NSD3 PCCB RALY EIF4A2 NLRP3 INHBB RIT2 DTX4 PSMA3 MT-ATP6 SGK2 NOD2 ADRA2C CSPG5 ADORA1 NOX1 GNG2 RPL11 ARHGAP5 B4GALT1 PCDHB14 CSNK2B HCRT MKNK1 F2RL3 CDC37 FGF1 ARFIP2 FTMT FGF5 TPM1 BCL2A1 HADHA TOMM22 KAT7 GUSB AGPS SULT4A1 F9 NUP210 RAB11FIP5 HS3ST3A1 APOA2 RAD51D MIF FBXL2 CDC25C PRDX4 GATAD2A CKS1B NDUFS3 ANLN TNPO1 CCKBR KCNMB4 CARD8 TENM1 CLCNKA ME1 H2AC4 SPCS1 SVIL PPP3CA ZFHX3 SYN3 HLA-DRB3 DSG1 FGF8 PLA2G5 FGD6 SOS2 HMGB1 SLC1A4 MIS12 ST8SIA1 KCNS3 XRCC6 GEM DFFA BPTF NIFK GNB2 CREB1 HEXIM2 ZBTB16 PPIH SULT1A2 CSNK1G2 PPM1M EFNA4 FGF4 CCNC CTSL CYP21A2 RAD9A ANXA1 RFC3 IL4 AQP6 IFNAR2 DUOX2 AP3S2 COG3 GP1BB TMSB4Y TAS1R2 HPSE EGLN1 TRIM15 CHP2 PSMA7 ABCB6 CAPN9 FGF2 JUNB EPS15L1 RPL18A PIK3C2B PEA15 STX16 AMTN ARG2 CYP2R1 POLR2K SGMS2 F11 UBA52 ESR1 AIF1 ACO2 ATP1B3 HK2 ATP6V1B1 TRB KCNG2 UPB1 ATP1A4 CREB3L2 AHCY PIK3R1 TLN1 H3-3B RPS27A SLC26A4 CACNG1 NCOA4 CUL4A FOXO1 H2BC3 JMJD7-PLA2G4B MED20 GNA11 BCL2L2 NCK1 NEO1 LALBA CNDP1 PPARA AP3B2 ERCC2 CACNB3 ARHGDIB MYOZ2 SEMA3A CACNA2D1 CD37 CDKN1B AP1M2 BAG1 CXCL12 BTG1 COL2A1 SLC17A3 SLC18A2 DNAJC3 IL2 ATP11B CACNA1C NR1D1 SMG1 MPP2 CLEC3A HEXIM1 PDE1A STX7 PKN1 GIPR ARRB1 PLCB1 PRKAG2 COL7A1 FXYD1 PSMB1 RAB37 AGT CYP2A13 PPP2R1B FIGLA TGM3 CLN3 MAGT1 SSTR2 SMAD4 SELP AVP RAB35 RPA2 CDH5 COASY HABP2 ELK1 MAPKAPK3 CITED2 DDX39A EIF4G3 CANT1 HSP90AA1 GPAA1 BUB3 S100A7 PTPN6 GCK CYP7A1 SNAPC4 CHST13 SMC4 TBX5 PMM2 TAS2R8 GH1 CYP46A1 ERGIC2 CDC7 AGO1 ERAP1 ERBB2 PLCG1 CALCA BCL2 ATP6V0C BDKRB2 UGT2B11 DHRS9 P2RY2 CIRBP ST3GAL3 CHST3 TUFM SLC25A14 MVP ERBB3 YWHAH SMC1A LBR F2RL2 MYOZ1 CAMK2N1 GLA ARHGAP35 PLA2G4D EIF3D RAD52 FFAR1 LIN37 DNASE2 P4HB TIMM10B TUBE1 ANGPTL3 AP1G1 SEC13 TUBB2A HLA-DRB5 IAPP BIRC5 DCTN1 ACACB ALCAM PCF11 APBA1 TF HDAC10 CCL23 CCL22 N4BP2 C9 DKC1 MAP2K6 ABCB10 IL5RA BRSK1 NFAM1 TNF MAPK14 PAICS SYCE1 ACVR1B ASPRV1 OCA2 SLC44A1 AIFM3 POLD2 CYP2E1 GNG11 NT5M ROBO1 ATP5PO HIP1 ELP1 TIPIN SPCS3 PI4KA IL7R MAP2K1 CLDN10 HS3ST2 POLR3F CHST8 CDC23 RB1 MEF2A MRPS11 CLCA1 ARPP19 MYO9B PCSK6 ACSL4 EIF4A3 CTNS MYL6B TSC1 AK5 GPI KCNA1 NFKB1 CTSC ATP5F1B GLS2 B2M IL18R1 RPA4 COX6B2 ATXN3 CALCR ALDH7A1 ASB15 CHRNE GTF2I TAS1R3 S100B C1QA ATP6V1F MUC5B UGT1A5 CHRNA5 SLC6A1 CRYAA ADI1 NF2 H2AC7 TLR9 SLC39A7 ARHGEF5 RAD54B NMUR2 GRIN2C KPNB1 ADCYAP1 STX18 ADRA2A MDM2 TAOK2 SUMO1 KNG1 SLC37A4 SMAD1 HAO1 SLC1A6 PYDC1 IFNG ANG EHHADH ABCC1 JMY SLC16A6 CENPC PSMA6 PEMT SLC16A7 NUP43 ATOX1 PF4 GBF1 DAZ1 AP2M1 HDAC9 SRCIN1 CYP8B1 ASNS CLDN23 PPP2R2A CDK1 OASL HSD17B10 POLR1C DRD1 FBXL4 RPP40 ARF6 MUC20 MYH9 CSGALNACT1 CDKN2D RAD51C SNRPA1 YWHAB FMOD TRO LPL PIGN PTEN TREM2 IL1R1 AP3M1 DOCK1 HSP90AB1 ENPP7 KIR2DL3 CALU BMP6 COL1A2 SOD1 HLA-B PSMA8 KRT5 ITGB4 ATF6 PPA2 ABCG5 LIMA1 F10 PTPRO CTNNA1 ALS2 PROS1 GABRR2 EIF2B2 KPNA1 NPY CLN5 ARFGAP1 ALOX5AP MDFI TUBA3D HS6ST1 IFNAR1 MED12 COL13A1 FOSB CCT7 PIK3CG AOX1 CXCL10 SHC2 ATP6V1E1 PDSS2 PCSK1 APC FGD1 ARNT2 ST8SIA3 GFPT1 POLR2H CA7 KAT8 RNASEH1 ARSB KDR TRRAP HDAC8 THY1 ACTL6B GYPC UROS HLA-DMB PIGF NDUFS4 ATP6V0E1 PAK2 SASS6 APOE COL5A3 TTN INHBA C1GALT1 TNFRSF1B HLA-DPA1 CBL SORBS1 CARD11 RNASE1 PIK3C2G CDH24 HSD11B2 TBX3 CUL7 RAD50 KPNA3 CFLAR PML ATM RXRA GRM2 YARS1 EIF5A MMP1 CLDN3 PRKCE FARSB IFNA1 PCDH12 MYO6 CDKN1C ARSA ADRB3 TRPV5 PLA2G4F NEFL ARID4A IL12B KCNB2 NLRC3 CDK11A KCNE5 APLP1 SLC16A4 STK11 IRS2 F13B CELA3A DCP1A GALNT10 RAF1 HIPK2 COL4A3 ADAR CACNB1 B3GNT8 FLNB SOS1 DYRK2 POLR2L CACNA1D STX1A ABCG2 MADD ALDOB OPHN1 WASF3 CDKN1A BCL2L1 NCBP2 LHB CDIP1 NNT PATL1 GAMT SLC1A1 LAMA2 AKR1C1 CNTN1 CXCR6 IRAK3 LYN SNAP29 C4BPA GNAS MED30 VASP ANKFY1 COL4A5 FGD5 PEX14 CYCS DUSP2 CNTN6 PPARG PPT1 SPRED2 ARHGEF9 ALDOA AVPR1A GAD1 AP4B1 CHKA AKAP5 CD79A CPNE3 CDKN2B PGRMC2 GBP7 CCT6B IL10RA DPM3 APBB1 GLCE NSD1 SPRY1 DDX42 GABRA2 C5AR1 MAP3K14 CCKAR CLDN20 HDAC6 CDKN2A MAT2B MAP3K4 SERPINB6 FSHB ARHGAP18 WEE1 RELA TIMELESS MED14 ATP5PD KLC2 PIK3R2 ASMT MID1 EIF4G1 SLC16A3 CSTF2 DIS3 MTOR CASP8 ISG20 SSPN ANGPTL2 NF1 CORO1A INS GYG2 PHKG1 NLGN1 FBXW2 SCP2 ITPR3 C5 TERT CD4 GNPAT PPP3R1 TRA ADRA1A FGF6 NEUROD1 CYTH1 MOAP1 CD58 NTHL1 SIRT5 ZFYVE16 CROT RHOT1 ADAP2 IPMK PRKAA1 THBD PEX6 AGRN EREG POLE2 SGCD PIGB HSD11B1 SAG BRAF BCL3 CRIPTO RPL10A BCAT1 TGFB3 DPYSL5 APEX1 NUDT4 ABCG1 ADRB2 GATA2 TUBG1 TPO ZIC1 DFFB SLC43A2 NME1 TRAF3 ASAH2 AMOT BMPR1B C8B ATP5IF1 GBE1 DRD2 PDE6A ARHGAP4 ADCYAP1R1 MAP3K1 MTR F2 NRG1 MAP2K2 LAT MAP3K12 E2F2 CYP27A1 EXOSC3 GNGT1 CHRM5 DYNC1I1 CD8B IPO5 ERCC8 PCBP1 RBL1 IL5 COL19A1 PLA2G12A PARN AGA ADRB1 CUL2 MIA3 PTK2 CENPA AGXT SLC22A6 APOA1 STAB2 ATP1B2 SLC46A1 DCC STX3 DEDD2 HLA-DQA2 ELANE DDX6 SLC35A2 NFKBIA ADRA1D IVNS1ABP FURIN POLR2D ELOVL7 GPX5 LRRC4C PSMD2 CDH13 SLC35A1 POLR3A MGAT5 CCL7 NUP35 ABCD2 CRTAM AGER ATXN1 PLA2G4A CDK6 FOXH1 ACVR2A NAT2 TAF1 KIF5B CXXC5 HTR2C PDGFRA ATP5MG ANK3 TGFB2 MAPK13 NLRP12 FLT4 CAMK2G SOD2 CC2D1A PRPS2 MAPK8 BMP8B NPM1 AKAP9 PAPPA REV3L SPRTN DHX15 CD24 GOPC GALNT5 GLRB TINAG CDC42BPB DHCR24 B3GNT6 ERCC1 ABCF2 HS3ST3B1 POLD3 GRM8 TMBIM6 STAT1 CCNO CD3E RECQL DTYMK AKT1 FZD3 ATP2A2 KCNE2 ARHGEF11 GNG7 MMP17 GTF2IRD1 SRC HPSE2 ADSS2 POLRMT GHRL ECSIT DNMT3L KRT19 FGF7 ATXN2 GCLC CAMKK1 SORL1 GSTO2 NAP1L4 ADM2 CERS5 CNTFR BLOC1S3 ALDH3B1 CRY2 ATP6V1D BACE1 APTX CTSA CAMK4 CDKN2AIP TNPO2 NDUFS1 FGF17 STAT5B ADGRE2 CCL20 DEFB104A IL13 CALML3 CA8 GMPS ITPR2 HDAC11 SNRNP40 LCAT SOCS6 SLC20A2 MYL2 EGLN2 AKR1C2 NDUFS8 ALK APRT FSTL1 IL2RA GSTM1 RPL10 CCL11 NME4 HNRNPDL ARAP3 CACNA1H EGR2 SFTPD RSF1 PTGS1 BAD CASP9 DCP2 UGGT2 SPTA1 RABEPK ASPH PRKCI CDC45 TTF2 GDF15 IFNA5 ASPA CD5L MRPS16 NOX4 CYP4A11 MMS19 STAT5A FRS2 KIF4B GALC CUX1 APOBEC3F DHX9 KATNB1 ACTN2 FGF9 HRAS PIGM CTPS1 BFSP1 CXCR4 COPB2 EIF3E MCM8 PIK3R3 ACTN3 EBI3 TMPRSS3 PIR PIGG UPF1 PTGES ASH2L ALB SPINK5 PRKACG AVPR1B ABCC4 ATP2B4 AKTIP PRKAR2B PRPF31 POLR3E ESRRA CARTPT FGG CALY NCOR2 CAMK2B GH2 ALDOC CYP17A1 BDH1 PCBP2 ATG4C IDH3G COPZ1 ARPC4 CTBP1 TLR3 COX4I2 PSMA4 SIGIRR TAB2 LARS1 PYCARD MVD ABCC2 CDC42 EIF3I GNB3 BMP1 PRKCA TP53 PRKAR1B TLN2 PLP1 CCL4 POP4 IKBKB RPA3 PLA1A FANCL NPM2 CALM2 DHPS ASIC2 GLYAT CNGA3 TRIM25 CEL GNG3 MMP15 RPA1 ECPAS PRLR DLG1 ALX1 CCAR2 VCL DSPP BRD2 PPP2CB FLNA TIMM17B DLST LIG1 PABPN1 GRB2 HDAC3 AURKB DHX38 ARHGEF18 HDAC5 NPR1 OGG1 SPHK1 IDI1 PFKL APOC3 RAB3A CPSF3 RASGRP2 BTD RASGRP4 COL4A4 CYC1

Column: 41598_2018_25357_MOESM4_ESM.xlsx-Pathway_database-Unnamed_16
Caption: we queried the induced DE genes in the MSigDB database32. Nine of the top 1**5**  Supplementary table 5
Genes (1458): MAPK3 CD164 NUP50 CUL1 ZNF675 ELF3 RPGRIP1L NOTCH1 PIGH NSL1 CLDN3 CD40LG GFPT2 IL20 ITGA9 PPP3CB AGTR2 TUBA4A GDF5 PTEN UPK3A SULF1 CCL5 CHAF1B CTPS1 PLAUR ABCB11 BDKRB2 CASP9 GC GRIN2D AKAP4 MYC SLC30A3 SCP2 GTF2H1 ALS2 COL1A1 PSMC2 SNAP25 AP3S1 FBXW11 NAA10 ATP6V0E1 LAMA3 INSR PPP1CA ANAPC7 HLA-DOA TAB3 NFX1 POLD3 GSS NUP214 APOE RCBTB2 SHH MAX BRCA1 PSMA4 NME5 TNFRSF1B IL10 TMX1 SOD1 CTNS CDCA5 CSK GNG2 FIS1 SMG5 CYP4A11 FER CEBPG CCL24 CLCA2 GRB7 COL3A1 XRN1 ABCG8 PPP2R1A EREG FBXO7 EPGN RAE1 COX7A2L POLR2E ARHGDIG HIF1A NPPA ACOT2 MAT1A CD81 APBB2 APOC4 COL5A3 LGALS13 EMG1 KRT6A MED4 HMGB2 REN SNAI2 GPC5 PMS2 EXOSC6 CAMK2D GHSR ABCC3 MPO MED1 ITK PMAIP1 EGF PIGN CLN3 SLC1A7 ITGA10 ATP6V0E2 SMAD4 TAC1 ALOX15 MCM8 FARP2 CDH15 ACTN4 C3AR1 POLD4 CASP3 ITPR3 CDKN2A CTSS FUT2 CDKN2B CA7 SLC1A5 ATR GTF2E1 GAB1 ERAP2 NLRP12 THRAP3 CHUK ARPC2 SCARB1 VAMP2 COL15A1 ASIC1 NAT8 AGPAT1 NF2 MEF2C PRKACG CHKB NECAP2 AQP9 ERBB4 CSGALNACT2 NPM2 ACADL RACGAP1 CHRNG DMP1 URI1 FOXP3 STRADA IL12A TGFBR2 PFKL IL31RA RGS4 TCP1 PIK3R1 MRPS18A SIGMAR1 GNAI2 ADRB3 PLA2G4A SGCE SPCS2 IL10RB F2R PARD6B CHRNA7 SUMO1 NUSAP1 IMPG2 RUNX1 NLRC4 PDK1 HDAC9 BET1 ST3GAL3 PAG1 INHBA NUP153 GNPAT SELENOS PPIA NCK2 FOS CYP3A7 CCNE1 YJU2B CHRNB2 APLN HACD3 MYH9 LSM4 SHC3 SPINK5 NCBP1 SLC35A2 NCOA6 CCL19 ORC1 KRT1 ARSB ENPP7 COMMD7 GALNT11 TERF2 SLC44A2 MT-ATP6 EIF2B3 MPST CD36 EIF5 GH2 GSTT2 AQP5 IFNL1 CHRNA4 NGF CD38 P2RY4 EIF1 PTPRC CENPC TOMM34 DCT PLA2G4C CLDN12 RAD54B PURB HYAL1 EIF2B1 NOS2 MAP2K6 DFFA PHKG2 TGFA HTR3A RAF1 ASRGL1 CARD8 FABP4 BRD2 LAT CRTC1 ACYP1 MAPK8IP1 MAP3K13 CAPNS1 NFATC1 NCOA3 ATF7 ATP1B3 CYP2A6 FBXW4 NOX5 DCK STX8 NAA15 NKX2-2 NLRC3 CERS1 ALG9 CMKLR1 KLK8 PRKCG CCND2 LIN52 IPO5 PFKFB1 TNNC1 GNG8 CLDN11 PSAP CEP290 CDKN3 TINAG MAPT BRIP1 CDK2 NDUFS4 AIPL1 NEUROD1 ADSS1 MUC6 BMP7 GTF2E2 ADGRB2 DDB2 LAG3 MOCS2 ALDH9A1 INPPL1 TREH RIMS1 ITGA2B OLA1 CALCRL CLCN2 ABCC5 ADAM23 AKT1S1 PSMB10 PLAT GNGT2 PEX6 CCNA2 BRDT BAD CAT LAMTOR5 LDB1 ALDOB PPP2R2B PSMD3 TUBG1 PRKAR1A RFC4 FYN KCNA10 PKN1 DPYSL2 ARHGEF11 MOCOS IFNA16 RRM1 PTK2B IL22RA2 TYROBP STX5 TUBE1 RPL19 HDAC11 PCNA NR1D2 ERCC6 SLC1A2 ALDH3B2 FGF10 DUT PIGG DHX9 COX5A ERBIN SRI PPP3CA ASPA PLBD1 CCNB1 CEP57 STX3 ATP5ME POLR2L LRP1B ARRB1 TAF1L GPC1 IFNAR2 CFHR4 NRAS CD40 BDKRB1 CYTH3 TIPIN IL7 BDH2 PAPPA2 SLC25A13 AP3B1 CD79A DNAJA3 ALDH18A1 CADM1 SLC18A3 AVPR2 SACM1L HOOK3 RAPGEF1 EXOSC8 POLR2G CALML5 STAM2 AVEN AOC3 LEP CTNNA2 PLA2G12B MTMR4 ERBB3 ATXN3 CLCNKB PAPOLA GRM7 GNG11 OR10C1 ATP6V1F NOSTRIN ATP5F1D RELA B4GALT2 NBEA NAGLU B3GNT8 POLA1 DFFB DSP COL19A1 PPP2R5A CACNB2 CHD8 SOD3 SLC34A2 ASAH2B GJA9 GRM3 CHST6 PAICS GBA1 CNGB1 MARS2 CABP4 DOHH CTNNB1 GNG3 ATP6V1E2 CHST14 TMED10 CLDN1 ATP5IF1 IVD NUP107 NAPG ANGPTL4 CLEC7A ADGRE3 PPP2R3A PRKAG3 CYP3A4 EXTL2 DHX38 KCNMB4 IL4 GNAL CDC42BPG CDK11A ENOPH1 AIMP1 POMC TGIF2 ABCC4 MALT1 DLGAP5 ADIPOR2 EPAS1 AIFM3 COL4A3 UGT1A8 DYRK1A COQ2 CACNG2 NLGN1 MCM10 CUL2 ADORA2A SPO11 NTHL1 BCL6 CDC16 APP RAD51 SLC35A3 FGF2 L1CAM ATXN1 PDE1B ARHGAP5 BMPR1A CYP27B1 ABCG2 STON2 PRKAR2A ANK1 HAO2 TUBB2B CFB NTN1 ARFIP1 RAD17 NSD1 RAD1 CLTA PHB1 RGS1 SSB KIAA1217 SMAD7 CCDC88A F11 AP4M1 ARHGDIA UPF1 RGS14 GABRA3 RASA1 MAP2K3 NSMAF HSPA1A RNF135 CDKN1A ASGR1 PSMB1 CIT FGF7 ATP6V1H B4GALNT2 HLA-C AP1M2 CD27 RND1 IGF1 FOXC2 CXXC5 CDK5RAP2 SLC16A5 ATIC CDKN2C ERCC4 CDK5R1 CIITA ATG4D RIPK1 TONSL PYGB AIFM1 RAP1A MAP3K1 ARHGAP19 AOX1 NCAPH EIF3F GLMN CRABP2 LDLR FOXO3 IL18R1 APTX SHROOM2 TRAF6 TUBGCP3 ARAP1 COL4A2 NOTCH2 GNAS H3-3A ARIH2 SPRY2 HLA-DRB3 ACTN3 GJC1 ELF4 CANX CDT1 ATP5MC2 PMVK ANAPC11 BRS3 BCL3 HLA-DPB1 GFER RFC3 VWF CCS AVPR1B POLR3B GART LEF1 GLUD1 ERCC2 CRK NDUFV1 COX15 GNG4 SLC17A2 EIF2AK3 RSF1 BNIP2 ARPC5 APBA1 PSMA8 TRB LSS COL2A1 LEMD3 ST3GAL6 ACSL5 PIK3CG MYO16 RAD52 EP300 BNIP3 PIN1 SQSTM1 LPCAT1 STXBP1 MKNK2 UBE2D1 IFIH1 CTSF CRYAB BLNK INTS1 DHCR24 POP4 IFNA7 VCL HK3 RAB11FIP5 TGFB3 AKR1C1 FGD6 CHKA ATF6 TBL1X FBXO22 AGER FGA HEXB DEFB104B PPP2R5D DPEP1 FASTKD4 IL5 PYCARD SLC39A4 ACVR1C CUBN DOLPP1 HDAC6 STIM1 NEFL DVL1 INHBB RPL13 CPSF7 TSC1 HDAC1 PTPRR STC1 UGT1A6 GNB4 DNM2 ABCD3 MNAT1 IL3 B3GALNT1 CEP63 BMP6 SYNPO MED24 ORAI1 CLDN22 ROBO2 GNB3 CD80 TIMM23 FGF9 EMD DDIT3 TBX2 DCPS IRS1 YWHAB CCL23 DNAJC1 DHCR7 HRAS KCNE2 SMARCA5 CYP7B1 TAS2R14 AP3D1 UGT2B17 SHBG UXT SPR TP73 CLEC5A DUSP22 FGFR1 SEC23A CLEC4E AP3S2 RHOT2 MAP3K7 LAMA1 ACE SLC17A6 PYDC1 PRIM1 ARHGEF10L GNAZ AMPH NLN PGLS SAA1 CYTIP AP2S1 EIF3J CARD9 VHL ATP2A1 NT5C F12 ARHGAP27 ADRA1B STK4 PDP2 CYP4F2 RHOA BAAT B3GALT6 ARHGEF6 SLC34A1 DDX46 CA8 XPO1 TRIM14 GPX6 PECAM1 ECM1 CSNK1D ZAP70 FGD2 CUL3 PRKAR1B SELPLG RBL1 HMGA1 IGF2R ATG4C KCNH1 AKAP5 DGAT1 PIM2 C4BPB SMO MYL3 MMP2 CGN HPRT1 GBGT1 ALDH2 CDC27 CREBBP PTGES3 PLA2G5 CHST9 MSH6 RAD50 MMP16 STX6 ANGPTL3 ARF6 ACOT8 FTCD KCNV1 SPHK1 EDC3 FZD1 POFUT1 NEK11 PFKM CBL ADORA2B PLA2G10 SMC4 PIGW GLRA1 EBI3 GUSB HS3ST3A1 CDK5 ARHGAP29 BCL10 AP3M1 PF4 HSD17B4 IFNB1 GADD45A CUL5 ARID1A CSNK1G3 CDC6 CACNB4 ALDH3A2 AKAP9 CSTF3 CDCA8 MTHFD1 FAH TPX2 PSMA7 LAT2 IL9 LRIT1 GHRL SLC22A7 CDH1 PRKCB SEMA3A IFIT3 CACNA2D1 STAB1 CARM1 BCL2L11 CARTPT CLDN20 APOL2 MAPK12 MAT2B EGFR PARP1 DOT1L CALM3 TRAPPC4 MDM2 EDN1 MAP3K11 DERL2 MAP2K2 XYLB SLC5A1 NF1 GLRX MYLIP MYL9 CDH6 GGA2 GTF2H3 DOCK10 C1QB CASR XRCC5 FBXL6 CD6 FGF18 BCL2L1 MYL12B C6 CX3CL1 FNTA SRRM1 TNKS NME2 GLI2 DTX1 SLC6A12 MAN1A2 MYL2 FPR1 CDKN2D POLR2J SCNN1G AMFR STAT3 CSTF1 BLMH ADRB2 NCOR2 STAT6 PIGA B3GAT2 MAP2K1 FGF8 NHEJ1 GDNF USP53 ABCG1 KCNC1 DDX3X CNDP2 GAMT CYCS KPNA2 PAK1 ABCC11 HK1 TGFBR1 DNAJC8 EIF2S2 HOMER1 SLC6A11 DRD1 AOAH MIOX SRGN BRSK2 SLC39A8 FOXK2 CDC20 RAD51D SCN7A CNTNAP1 GET3 PAK4 CCL13 DRD3 DAZL CAMK2G HSD3B1 ADAR GSTM4 GRB10 RGMB GBE1 CDK1 H2AC4 JAG1 CDH3 DUSP3 ATM SRM CD247 PPOX NDUFA13 CACNA2D4 CDA DCP1B DYNC1LI2 GALNT6 CHPT1 TFDP1 AKR1D1 TXNIP KPNA1 F2 ETNK1 DNER SPTAN1 DDOST CLDN4 SPCS3 AP1G2 SEC11A RPA3 F5 PDE6B GSN MYBPC2 UBA52 PGLYRP2 GTF3C4 SYK DDC PIK3R3 CXCL10 PDPK1 CAP1 ADRA1D HABP2 ARHGEF4 POLR1D RFK ORC3 IRAK4 PI4KB FANCM RB1 AMY2A BAG4 SLC7A10 POLR1G CALM1 IFNK SORBS3 KNG1 PLCE1 ANKRD13C IL12RB2 EIF3E NEXN NOTCH4 ACOT9 NCAPD2 TUBA1A ACTR1A RPS14 SIPA1 SNRPB ERGIC3 CXCL11 CDY1 GULP1 PCDHB6 RNASE2 INHA ATP2C1 PTGIR CREB3L3 PNMT IL2RB ADRA2A RECK ATF4 FBXL2 COPE CDK6 TAS1R2 NLRP2 RRP9 MAP2K4 SERPINB7 NR0B1 PPEF1 ADORA1 GPX3 CD19 PCSK2 MAPK14 XIAP IL4R IL12B BCKDHA KIF4A TAS2R16 AKR1C3 STRAP HERC5 GRB2 NPC2 POLR3F ALG1 PIGO IKBKB ADRB1 MTOR CALR SLC34A3 H2BC5 ERCC1 LPCAT4 DSG2 DGKH FFAR4 TAS1R3 CDC23 TAS2R9 MPP3 DCP2 ATP6V0A4 NUP205 MBNL1 DDX47 PPARA SCAF11 ST6GAL1 INS COMT IFI16 NFKB1 OSBP EIF2S3 TRADD SYCE2 HDAC2 CHSY1 ESRRB ERCC3 MED16 FAF1 MFN2 SOAT2 CYP2J2 SEMA4F BMAL1 DEFB110 MED13 SIRT1 CUZD1 JAK2 GTF3C2 PREX1 CALCA MAP3K5 SRSF10 DBF4 RAC1 LIG1 MASP2 CCL21 FGB NDST1 SAR1B DHX15 APOA5 JUN GAD2 HLA-DOB AURKA MRPS22 GTPBP4 NUAK2 PRKACB DAXX CHRNA6 DNA2 APOA2 CYFIP1 HYAL3 NUP62 STRADB PIK3CB MAML1 PPARGC1A GHRHR HLA-A SSTR1 AGAP2 EDF1 FGF19 TPM2 PLA2G4F TLR7 KCNG2 GLI1 MED6 CD24 CDKN1B ACVR1 ABCC1 EPB41L1 LCK MGAT1 COPA EGLN3 CCL3L3 RARA CDK11B BMP4 MYO9B HMGB1 ASTL RFC2 INCENP KITLG BCL2 ASL CCND3 TIMP3 H2AC6 PCDHB16 KPNB1 FURIN BMP15 COG7 IL2RA IL15 PCYT1B HSP90AB1 GCK H2AC8 GMPR RPS27A SLC6A6 AGPS ST8SIA5 SLC16A7 CACNG1 NCBP2 BFSP2 BAK1 FBXO5 BCAT1 KCNC2 PEX14 ATP5MC1 SMAD2 CREB1 SLC17A4 IL5RA BOLL SNAPC5 LYN PIK3CA CAMKK2 CCL8 BRAP ATP7A WNT1 TBP CLOCK CSPG5 PSAT1 CS TRIP6 IFNG MTHFD2L BIRC2 F7 ACTR2 CENPH ATP5PO SLC27A5 UQCRH LDLRAP1 RPA2 NEU3 FASN PIK3C2G GP5 AMIGO2 ALDH5A1 F2RL2 RNASEH2A PLCG1 APOBEC3G JUNB SNCAIP AP2B1 LTB DEFB103A CARD10 VANGL2 DEK KCNIP2 DIABLO CACNA1F STEAP2 CHST5 AURKC CELA3A CETP DIO1 CCNA1 NDUFS7 ANAPC4 GCLC HLA-DQB1 FOXD3 POLR1A HSD17B1 ECH1 POLR2I GATA4 APAF1 MGST3 CLASP2 BAX VAPB PPP2R5E SURF1 NUP37 CAV3 PRKAA2 EEF1E1 JUND ZW10 SHMT1 TNF TYR GYS2 FXYD3 HS3ST3B1 SRC ATP1B1 PLCH1 L2HGDH PSMB3 FCGR3B AWAT2 NRG2 VNN1 NFKBIA BAG1 REC8 GEMIN5 NCK1 ATP6V1B2 MAFB BAP1 HBEGF ADAP2 SMARCC1 ADRA2B ADI1 IPPK AP3B2 G3BP1 CA9 FGF6 ACR BLM RAD9A GIPR ASAP3 CSF1 NANP TGFB2 KCNB1 EXOSC4 DNM1 HLA-DRB5 RXRA C8G TMOD1 HS3ST5 TDG KIF5A C1GALT1 TAB1 CD28 GMPS PSMA6 CASP2 MRPS12 CCKBR LHCGR APBB1 POLR3GL GNG7 ATP6V1E1 HLA-DMB ODC1 MEF2A ARID5A ITGB6 APPBP2 CYP19A1 FOXE3 EIF5A ME3 COL4A6 CHP2 KAT8 PSMA5 GNL1 PIGC YBX3 FOXG1 GNG12 EIF4A3 PEX7 CPA2 MYOM1 CYP26B1 GRM8 APCS TSHB COX11 TNFRSF1A ATP5F1C NOD2 TERT EDEM1 GNAI1 ALB PPARD REXO2 AQP7 ACVR2B NDUFS5 EFNB3 NEFM FBXW2 NLRP3 ATP11B HACL1 BMP2 KIF5C ABCD2 LYPLA1 STX17 FOXL2 SLC25A22 AGTR1 OXER1 POLL STAT5B APOD TP53 RPL10A NUP188 DRD2 BNIP3L HDAC7 FZD4 CTDSP2 HSD17B12 IARS1 COPS5 DDO SHC1 HEXIM2 MAP1S PRKCA COL6A3 MAP3K8 CD37 ARHGEF2 BIRC5 AGGF1 HLA-DPA1 SGK1 NEB CACNA1C ANXA1 ETS1 MT-ATP8 ACVRL1 PLN CACNB1 CACNA1E F2RL3 ASB16 MCM3 PDIA6 ANG ATP1A2 E2F3 APOA4 CDC37 CBLN1 TK1 NFKBIE CAPN2 GAD1 GPLD1 IFNA10 FGF5 CACNA1D ATRIP ATP1A1 PTPN1 SCIN ELK1 SOS1 CPS1 DUSP16 HTR7 PRCP CXXC1 CTNNA1 ICA1
